Source: Rummagene, which extracts columns of genes from supplementary tables. Genes are given as human symbols even where the study used another organism, and not in the table's order.

Genes (35): SEMA4C, TNFRSF10A, TNFRSF21, CX3CL1, PCDH17, CCL13, CRTAM, CD70, SIGLEC6, HMOX1, TNFRSF4, CD4, PGF, SLITRK2, TAFA5, SIGLEC10, IL15, IL12RB1, CCL2, NCR1, DCN, GALNT2, HS6ST1, HGF, CXCL13, TEK, GFRA2, LGALS7, CSF1, ENTPD6, DCBLD2, PFKM, VEGFA, BOC, TNFRSF9
Column: ADVS-12-e06678-s003.xlsx-Sheet1-V1

Genes (21): DCBLD2, GFRA2, TEK, LGALS1, NCR1, TNFRSF9, ENTPD6, CD70, DCN, CCL2, TAFA5, PGF, SEMA4C, CRTAM, SLITRK2, CXCL13, GALNT2, BOC, PCDH17, HGF, SIGLEC6
Column: ADVS-12-e06678-s005.xlsx-Sheet1-sig_gene

Genes (174): MMP12, GZMA, TNFRSF10A, CXCL1, IL33, CA9, APBB1IP, TNFSF10, HS6ST1, METAP1D, KAZALD1, VEGFA, FASLG, IGSF3, NCR1, CCL4, ANGPT2, AMIGO2, WASF1, BGN, CD70, IL13, PAK4, CD27, GZMB, DKKL1, GFRA2, IL12RB1, CCL17, NFATC1, CD8A, SEZ6L2, CCL23, IL5, MAP2K6, CRTAM, IL18, CRX, STX16, CD83, GCNT1, ENTPD6, IFNG, ARHGAP1, HMOX1, ZBTB17, AGR3, MMP7, CCL2, TNFSF14, CD5, PDCD1LG2, IL7, SULT2A1, TNFRSF12A, BCR, CXCL8, TNFRSF4, FGF21, OPTC, IQGAP2, GH2, CDNF, EGF, VEGFD, CRISP2, ADGRG1, ADA, IL10, SKAP1, CX3CL1, TP53, VAMP5, KIR3DL1, TNF, CXCL12, CLSTN3, RGS8, PDCD1, NCLN, ARSB, ICOSLG, LYPD1, CCL3, KLK12, SIGLEC6, SORCS2, BCL2L11, COL4A1, TACC3, LAG3, PREB, ATG4A, PTN, IL6, LYAR, TCL1B, SLAMF8, PFKM, MRC2, CXCL5, CFC1, WASF3, GSAP, CSF1, SLITRK6, CCL8, CCL7, CD40, CAMKK1, FGF2, GCG, TACSTD2, CD4, IRAG2, GALNT2, NFKBIE, LAMP3, LRRN1, PRDX6, CXCL10, DCBLD2, CXCL11, MOG, IL15, OMG, LGALS7, CCL19, CD274, TNFRSF21, CPXM1, ARG1, DCTN2, ZBTB16, STX6, BOC, PROK1, SLITRK2, DCN, HS3ST3B1, SEMA4C, DNAJB1, CCL13, FLI1, JUN, NINJ1, IL4, CCL20, GKN1, CD244, GZMH, NOS3, ANGPT1, TDRKH, CD28, PGF, PCDH17, CXCL13, KLRD1, PODXL2, IL17RB, SIGLEC10, CD40LG, CBL, ARHGEF12, WNT9A, TAFA5, HGF, TNFRSF9, IL2, TNFSF12, DDAH1, TEK, CXCL9
Column: ADVS-12-e06678-s004.xlsx-Olink_96_panel_protein_list-gene_name

Paper: PMC12561184
